Paper: PMC5766239
Source: Rummagene, which extracts columns of genes from supplementary tables. Genes are given as human symbols even where the study used another organism, and not in the table's order.

Column: pone.0191246.s002.xls-Fig6-Pine; pone.0191246.s002.xls-Fig7-Unnamed_1
Caption: and standard deviation of triplicate samples. Numerical data for individual samples are presented in **S2 Table**  Numerical data for individual replicate presented in figures in this study.Each spreadsheet contains data for each figure.(XLS)  Click here for additional data file
Genes (7): EXOSC1, EXOSC10, EXOSC2, EXOSC6, EXOSC8, EXOSC9, MRPL28
